Paper: PMC11737327
Source: Rummagene, which extracts columns of genes from supplementary tables. Genes are given as human symbols even where the study used another organism, and not in the table's order.

Column: peerj-13-18822-s001.docx-0-Gene
Genes (52): SENP7, TNS1, AKAP6, PARD3B, KCNH1, PPARGC1A, PRMT7, RND3, RBFOX1, NCF4, NRXN3, POU2AF2, MCTP1, ABCC5, KSR2, RHBDF2, FAM234A, CRYGN, HECW2, FAM135B, PLXDC1, GSDME, SMPD3, SYN3, ADGRL2, ABCA1, SEMA3A, TGFBR3, NRG1, AKAP10, SLC28A3, ZBTB14, GRM7, MAN1C1, THSD7A, ZNF678, MYRIP, MC2R, IQSEC1, SHISA6, COL28A1, SORCS2, FAM184A, ADAMTS16, SLAMF9, GCH1, RIC8B, PDGFD, KITLG, PTPRD, ARFGEF2, TTC5

Column: peerj-13-18822-s001.docx-0-Gene_1
Genes (52): LYRM1, ADAMTSL1, UBAC2, MAN1C1, ASTN2, TANC2, SNCA, GDF10, MAST4, FHIT, IDH3A, PAM, UBE2K, METTL24, ROBO2, PADI4, SERGEF, KLHL1, ZCCHC24, CEPT1, MYH3, TTC39B, SCD5, MPPED2, SYN3, SORCS2, PARL, ANKRD11, ANKRD35, MCTP1, ASIC2, MOB3B, TENM4, MC2R, BARX2, GRIK4, PHF21B, DNAH6, SUMF1, CACNA1B, RPA3, DNAH17, CTSF, CCDC93, DGKH, AXDND1, SLC24A2, LAMTOR4, TMEM132B, CTBP2, COL19A1, THSD7A

Column: peerj-13-18822-s001.docx-0-Gene_2
Genes (46): FOXN3, AKAP6, CYP4X1, DGKH, PKP1, TOX3, FGF12, SNAP91, NRG1, TMEM132D, PBX1, DSP, GLP2R, FAM229B, MYOCD, TNR, RNF144A, RGS6, WDFY4, CSF1, ANK3, GSTA2, NUCKS1, DCUN1D1, LDLRAD4, THSD7A, DYM, AANAT, OR6B1, CCDC33, PACC1, LRGUK, SLC8A1, TRIM5, DCLK1, GPC6, SUMF1, NRG3, MEFV, PAK5, NRAP, MACROD2, SPATA31F1, TLL2, ELP2, TSC22D1

Column: peerj-13-18822-s001.docx-1-Gene
Genes (180): MAST4, ADARB2, CD276, METTL15, PDSS1, UGT1A10, TSBP1, CYP4A11, NRF1, SFMBT1, DSG2, SPIDR, PGS1, DPP10, ETNK2, ARAP1, BOLA3, FGF14, GYS2, GAPVD1, RSBN1L, SLC35C1, OPCML, COX15, ESRRG, SENP7, CLEC16A, CSMD2, ITPR2, CNTN6, POLR1C, RSPO3, PPIP5K2, FSIP2, CDHR3, NOBOX, FBXL13, CTNNA3, ARV1, MCUB, KRT38, RPA3, CCDC63, GSDME, PAM, FHOD3, RPS29, NCR1, ATP8A2, SLC25A33, TRIM68, PRPF40A, FBXW10B, TNFSF8, SOX5, SYNE1, MYO1D, TEX10, DOCK10, MDGA2, PKP1, PALM2AKAP2, SUMF1, FBXO38, VAV3, FUBP3, TRANK1, LAMP3, FURIN, PTBP3, SLC30A8, ZNF410, ZNF215, FEZ2, SCAF8, STAG1, CCDC88C, CWF19L2, TNR, OR2A12, PADI3, PIK3R1, TLR2, ADGRD1, IGF1, MSH2, TNKS, ABLIM2, SNAP91, IGF1R, CASP3, CRYGN, PHF2, SPATA3, CHST15, SLC6A11, GABRB3, LRGUK, LETMD1, UCHL1, PNLIPRP2, ASB18, NDST3, MGAT4C, CDC42BPA, ERAP1, SYN3, IRGM, TENM2, SEZ6L, MCC, RIC8B, CDH13, METTL24, STMN1, ITIH3, CDAN1, SPATA31F1, RBFOX1, BARX2, NOD2, KIF18A, COMMD10, PIK3C2G, TBC1D9, SEMA3C, LSAMP, JAM3, SRPRB, CIMAP3, RSRC2, TLL2, STXBP6, TANC2, ACOXL, SLC39A10, SLC10A7, TMEM108, FGF12, PITPNC1, KCNK13, FAM107B, SLC24A3, CECR2, RPRD2, SRGAP3, CACNA1C, TMEM101, DTNB, KSR1, EEIG1, SHISAL2A, RBM17, COX7B2, OPRPN, RGS6, TSPYL5, MAN1C1, TRHDE, ARHGAP17, TMEM9, TOGARAM2, ZNF230, MICU3, PLD1, ABCA13, MAP3K1, ZDHHC21, PELI2, RXRG, DENND4C, AATF, FHIT, BCKDHB, ITIH5, RPTOR, PAPPA2, ARB2A, NRXN3, PLEKHA7

Column: peerj-13-18822-s001.docx-1-Gene_1
Genes (176): NEGR1, LHPP, TRAPPC11, SEC24D, STX6, KIF26B, NALF1, PCED1B, GRM7, SRGAP3, ANKRD44, ANKRD31, RAD18, PEAK1, UBE2O, PACSIN2, GATA3, IFIT5, PRKN, MGAT4C, SERGEF, ADD2, MCM3AP, TMEM108, SLC35F4, GRB10, SRD5A1, TPTEP2-CSNK1E, CSTF1, LRP1B, MEGF10, MTUS1, ZMIZ1, MAP6D1, CTNNA3, FBLN1, ABAT, AGBL4, MGMT, JPH3, C1QA, SKAP2, DPPA4, LRRC69, GPR183, HPS5, FAR2, L3MBTL4, CA10, ARHGAP24, MCTP1, EPHB1, PACRG, SPRED1, EPHB2, CSMD2, ATP1B2, MYBPC1, PCLO, HDAC9, PTPRU, DRD2, ZNF227, SCAMP1, SLC35F1, MAN1A2, SLAMF1, ZC2HC1C, COBL, ATP8B4, GRIK1, SARAF, NEUROD6, GAREM1, MACROD2, ZNF219, LY86, COL16A1, UHRF2, CACNA1E, POLR1C, SLC2A13, TBCEL, SCN3A, FAM171A1, ERC2, FAM81A, ZNF407, COBLL1, GRIP1, MSRA, ABL1, TMEM178B, TPST2, TMEM212, SLC24A4, ZC3H15, SCHIP1, SNTB1, SORBS2, RIN3, GLO1, ITPR1, DLGAP1, RBFOX1, USP1, STX7, CIB4, NTM, ACSBG1, DGKB, WHRN, GPC5, DSE, TKT, CECR2, ACTG2, KIAA1549, KDM4A, ETV6, AUH, SAMD3, GTF3C1, ARHGEF28, NFKB1, ZBTB20, SPAG16, PGM2L1, RAB10, PKHD1L1, CLIP1, ALKBH5, ERG, CYBRD1, CCSER1, ITGB1, ITGBL1, LPAR1, C8orf34, COL10A1, NEURL1, NAV2, SMC2, FCHSD1, HACD1, MSI2, VAV2, RIPOR2, LARGE1, HAPLN1, TRPS1, BCL11A, ZNF555, LIMD1, TET2, ITGA2, FAM3C, DCDC2, DONSON, TMEM132B, GREM2, STXBP4, RGS6, GALNT10, OTOF, SLC37A3, ADCY5, FHIT, KCNQ5, CERS6, HS1BP3, LRGUK, CAMK4, SDK1, NFIA, PTPRR

Column: peerj-13-18822-s001.docx-1-Gene_2
Genes (190): CNTNAP5, LMX1A, SLC4A7, UBASH3B, ERFL, EPN2, KCNMA1, PTPRE, CCDC85A, BCL11A, NRXN1, SLC35D4, ENAH, NOD2, SYT16, VWC2, SDCCAG8, BCR, MFHAS1, HYOU1, ANO2, CACNA1E, CHST11, VPS13B, ITGA9, CPB1, EPSTI1, NELFCD, ITGA4, PSMG4, ENOX1, NCALD, CNTNAP2, IGSF9B, FADS1, LRRC4C, TPM1, PCDH15, L3MBTL4, CAST, CHN2, PARD6G, MSI2, GAREM1, NDUFAF4, THBS4, FBN2, RHOJ, IFNGR2, TGFBI, ADAMTS3, CAMK2A, GFM2, GPC6, ADGRB3, TP53BP1, PTN, DPP6, SPG7, SEC14L1, PIEZO2, PCM1, DCAF4, B4GALT6, SLC38A11, ZFYVE28, TLR2, MTARC1, CDH23, PDE1C, RBFOX1, CYB561, SPON1, KCNN3, C12orf42, LRMDA, PIK3C3, IL16, CRYBG3, CACNA2D3, NME2, GRM7, FHIT, JADE2, SNX18, CDK5, TRIM40, GALNT2, SRPK2, TTLL5, KREMEN1, PAGR1, PTPRM, PMEPA1, SGCD, HIPK2, MACC1, IMMP1L, NDFIP1, CDC123, RGS22, CA10, PRELID2, SKAP2, KMO, NCAM1, MTMR7, KCNC2, ERC2, TSPAN8, SYT1, MTSS2, CTNNA3, CDKAL1, CDH18, CUTC, HDAC4, PLEKHH1, PEX14, BCL2L11, IFI27, LHFPL3, PKD1L2, RPA3, MYO18B, GRIK1, SVEP1, MUCL3, ARHGEF28, COBLL1, LRRK1, RGS6, EBF3, LDLRAD4, DNAH11, AUTS2, LRRFIP1, DAGLA, SGMS1, TMEM178B, KEL, SEMA3A, TRIM14, POLR1C, COL6A3, GALNT18, SUMF1, POU2F1, NGEF, COL4A3, LGR4, KIAA1671, SPRED2, SV2C, SPRED1, ZNF766, COL17A1, CCDC38, AFG2A, ASTN1, CD86, OSTF1, ZNF385D, RIMKLB, CSGALNACT1, ANO4, IREB2, NOD1, PLXDC2, ABCA1, NRG1, PARP11, LRRK2, FOXO1, SLIT3, BTN3A1, CLYBL, HPCAL1, SEMA6D, RERE, TGFBRAP1, ITGA2, TMEM132B, SDK2, FHOD3, STMN2, FRMD4A, MACIR, FRMD3, CPQ

Column: peerj-13-18822-s001.docx-2-Gene
Genes (20): SEMA3A, SYN3, ZBTB14, NRG1, SHISA6, MC2R, NRXN3, ABCA1, GCH1, KSR2, FAM184A, KITLG, KCNH1, IQSEC1, AKAP10, ADAMTS16, RND3, RBFOX1, PTPRD, TGFBR3

Column: peerj-13-18822-s001.docx-2-Gene_1
Genes (21): TMEM132B, MPPED2, RPA3, FHIT, UBE2K, GRIK4, MC2R, SYN3, ASIC2, DGKH, PAM, TENM4, TTC39B, KLHL1, PADI4, UBAC2, CACNA1B, CTBP2, BARX2, SUMF1, SNCA

Column: peerj-13-18822-s001.docx-2-Gene_2
Genes (18): DGKH, WDFY4, TOX3, SUMF1, PBX1, SNAP91, LRGUK, MEFV, ANK3, PAK5, TNR, FGF12, DSP, NRG1, CSF1, PKP1, TRIM5, SLC8A1

Column: peerj-13-18822-s001.docx-3-Gene
Genes (80): FHIT, BCKDHB, SLC30A8, FURIN, RSPO3, NCR1, FBXO38, KSR1, CACNA1C, PIK3R1, TSBP1, ERAP1, IGF1R, TNKS, UCHL1, CASP3, PGS1, SEZ6L, MAP3K1, LSAMP, PHF2, MSH2, SUMF1, RPTOR, IRGM, RBM17, PIK3C2G, CDH13, LRGUK, SYNE1, LAMP3, DOCK10, BOLA3, SOX5, GAPVD1, NRXN3, RSBN1L, MYO1D, SLC10A7, RPA3, NDST3, CWF19L2, PADI3, POLR1C, BARX2, PALM2AKAP2, CD276, PAM, FGF12, SNAP91, PLD1, RPS29, PKP1, UGT1A10, RBFOX1, IGF1, STMN1, ITIH3, FGF14, DPP10, CECR2, TRANK1, ACOXL, CDC42BPA, FEZ2, NOD2, TNR, VAV3, SYN3, TLR2, GABRB3, COMMD10, ESRRG, FUBP3, CDHR3, RXRG, SLC24A3, CLEC16A, NRF1, AATF

Column: peerj-13-18822-s001.docx-3-Gene_1
Genes (81): MEGF10, RHOJ, TSPAN8, UBE2O, TMEM132B, WHRN, CLIP1, TKT, DLGAP1, FAR2, NFIA, SMC2, COL6A3, KDM4A, BCL2L11, SRD5A1, ABL1, LRP1B, MSRA, ITGA2, ETV6, SKAP2, GRB10, GPR183, GRIK1, ADCY5, STX6, PRKN, JPH3, POLR1C, DONSON, SLC35F4, ITGA4, ITGB1, SLC2A13, RBFOX1, FBLN1, GREM2, PIEZO2, NFKB1, ACSBG1, TRPS1, GRIP1, IGSF9B, HDAC9, GATA3, CAMK4, GALNT18, LRGUK, IREB2, BCL11A, RAD18, C1QA, FHIT, TET2, SCAMP1, DGKB, ERG, VAV2, SLAMF1, PCDH15, EPHB1, ITGBL1, RAB10, SPRED1, COBLL1, DRD2, EPHB2, NCAM1, CECR2, MYBPC1, SLC35F1, GTF3C1, CYBRD1, MSI2, HS1BP3, ARHGEF28, ANKRD44, MGMT, ZNF219, GPC5

Column: peerj-13-18822-s001.docx-3-Gene_2
Genes (83): NCAM1, SEMA6D, PKD1L2, SPRED2, SUMF1, DPP6, NELFCD, SYT1, POU2F1, ENOX1, HDAC4, DNAH11, POLR1C, SKAP2, NDFIP1, COBLL1, LRRK2, CDKAL1, BTN3A1, PTN, MACIR, MSI2, TP53BP1, NOD1, RBFOX1, FOXO1, KREMEN1, BCL11A, NCALD, ABCA1, LRRFIP1, SNX18, KCNN3, CNTNAP5, IFI27, VPS13B, PIK3C3, CHN2, TMEM132B, SVEP1, MYO18B, TLR2, IL16, COL4A3, GALNT2, RERE, ARHGEF28, CDH23, TRIM14, COL17A1, NME2, SEMA3A, KCNC2, HYOU1, RPA3, NOD2, CAMK2A, TTLL5, IFNGR2, SEC14L1, PCM1, SYT16, LRRC4C, ITGA2, CPB1, NRG1, UBASH3B, THBS4, NDUFAF4, TPM1, MTARC1, CNTNAP2, FADS1, NGEF, ENAH, CDK5, STMN2, KMO, CD86, FHIT, KCNMA1, KEL, HPCAL1
